Paper: PMC10303010
Source: Rummagene, which extracts columns of genes from supplementary tables. Genes are given as human symbols even where the study used another organism, and not in the table's order.

Column: materials-16-04228.pdf-3-Sample_Code
Genes (6): UBA7, ACKR2, DIO3, DIO2, MAB21L3, CENPX
